Paper: PMC10150242 (part 6 of 6)
Source: Rummagene, which extracts columns of genes from supplementary tables. Genes are given as human symbols even where the study used another organism, and not in the table's order.

Column: mcr-22-0635_supplementary_table_s2_suppst2.xlsx-BAP1mut_C3_1_strelka_muTect_som-GeneName
Caption: WGS MeT5A isogenics  Click here for additional data file
Genes (1716): LYPD8 DCLK1 RAB22A EXOC5 KY MROH1 STX8 ANKS3 PGCKA1 EPHB1 ARID4A RPS6KC1 HVCN1 R3HDM1 ECPAS PLD1 FAM114A2 ADGRD1 PDE1A XKR4 EVI5 TTC6 PRR12 LRRK2 ARHGAP35 GLRA1 MSRA GPR180 CELF5 CDK5RAP2 ERG CCDC146 SOBP PTH1R DENND2C FKBP5 MYO5B SPOCK3 LIMS1 ETFBKMT PPP1R1C CDC14A ANKFN1 NCAPG CCDC172 ACOT11 PLXNA4 STK24 ARSJ CTIF SLC17A9 FTCDNL1 SLC38A9 SHB SHROOM3 ZDHHC11 PDE5A CACNA1C SLC47A1 OGFOD3 MCTP1 REPS2 NIBAN1 HOMER2 MAPK10 SLC25A51 EPB41 DMD TAFA5 NPFFR2 DRC8 KIF22 BNC2 OLFM3 XPO6 RPTOR SCAPER SHLD1 TTC39C DHRSX GRB10 FAM53A PRKCA METTL21A SNAP91 PCDH11Y CHSY3 ERC2 SRGAP2B ADTRP AVEN ATAD2B GHITM ACOT7 TEC PLCXD3 CFAP61 PSMF1 ITGA1 ZNF804A AKAP6 NRXN1 NOTCH1 TMC2 POC1B APOBEC3A_B ANKRD30B ADAMTS3 PDE3A TEX29 SMURF1 RNF212B GPHRA KLHL1 FAM186A BDH2 FAF1 GRIA1 ADARB2 COL27A1 PPP1R14A TTC23 TBC1D8B TMEM184B KNL1 IL15 MGAM2 WWOX GCNA KDM7A GORASP2 STAG2 MALRD1 VPS45 PAK1 ENPP6 C8orf48 ST6GAL1 MACROD2 ME3 APLP2 TMEM132B BCAS3 PXDNL KCTD7 CACNA2D1 ENO4 VPS54 PRMT8 PANK4 LPCAT2 GALNT11 ULK4 SHISA9 DACH1 SPMIP9 GNPTAB KCNT2 POLE PDGFD WDFY4 RIPOR3 RAB11FIP3 PTPRZ1 IARS1 DTNBP1 C8orf74 TSHZ1 SNX7 RUNX1T1 FAM171B FBXW10B HECW1 STAG1 ASTN2 WASF3 IPCEF1 INPP5A POMT2 NR3C2 LYPD6 TIAM2 ST18 MPPED1 DENND4C SENP6 SDCCAG8 CELSR1 ZFYVE9 SLCO1B3 MCF2L RB1 POP1 DOCK3 ADCY10 IL17REL THRB ITIH5 LIMCH1 ANKS1A ZNF8 PAK5 ZDHHC21 DUSP15 NF2 RASAL2 SLC22A23 ZYG11A MYO3B CAB39L MKI67 SUPT3H UBQLN1 CCSER2 ATG10 KCNIP1 MTUS2 PDE4DIP MRRF KCNJ12 RSU1 MEOX2 SETDB2 PSME4 DDAH1 CD163 LRRC1 TMEM185A SPECC1 PTBP3 UBE2E3 RNF220 EHD3 VPS41 SLC9A2 SMARCA1 APBA2 SEC61A2 PBX1 IMMP2L DIP2C FOXP1 TENM2 SNX13 CMTR1 SOX5 SUSD5 MARK3 ZC3HAV1 BCKDHB STAU2 ARHGAP10 AKT3 SORCS1 ATL2 PTPN9 KCNK2 ELAPOR2 EYS KCNB2 MEGF10 FOSL2 PLCL1 NBEA MLLT10 GOT1 PIK3CA TACR3 CORIN CFAP210 GOLGA6L4 ARHGEF38 GPAT4 EDEM3 PBX3 ADGRB3 TSNARE1 SPATA18 ZYG11B ACBD5 ARHGEF10 PLPP4 NDUFAF2 HYOU1 CSMD3 MICOS13 VAV3 MAPKAPK3 SLC16A2 SND1 ZNF146 STK11IP COQ8B FAM110B KIDINS220 CPNE8 G2E3 UPF1 MAD1L1 HBP1 TANC2 LRRC4C RET CYP2C8 SDK1 LRRIQ1 CCDC88A ANAPC10 TACR1 SRRM4 KLHL29 EXOC4 CYRIA FOXN3 FNBP1 CLCN3 C18orf21 KCTD8 ZNF184 AOPEP GPC5 MTMR2 AUTS2 PHF8 SIX4 TSPAN19 NAT10 DCLK2 RBM47 SH2D2A EZH2 MRPS27 HDAC9 FBXO41 MBOAT4 PIK3R5 ALOX5 CACNA1E RAD23B CELF4 TRIM40 UBE3B SGCZ MEGF11 ELAVL4 CRTAC1 MET WNT2 GRM5 TRAPPC9 TTLL2 RNF2 CBFA2T2 ZMYND8 GRM7 SLC25A21 SYTL3 ARFGEF1 DHRS4L2 GOLGA4 CTNNA2 ZNF26 PDZRN3 RSPH1 SPTLC3 APBB2 DNAH7 OR2L13 DZANK1 GLYAT AGMO FSIP1 PRPF38A TBC1D32 KIAA0825 AGTPBP1 GSK3B ITGAE ZNF490 ATP1B1 PARL OPRM1 TCERG1L ZEB2 SRPK2 MPP7 POTEF RPS3 BRINP1 TPK1 AUH TOP1MT ARHGAP32 ASPDH FBXO44 CRACR2A ZC3H10 NR6A1 N4BP2L2 CA14 TOGARAM1 CLSTN2 ULK2 NAV3 TBXAS1 SYNDIG1 INTS10 PRELID2 RGS6 APOB SNTB1 PTPRT NOL4 UBR3 WDR87 GMDS CPS1 GOLGA6L10 CDC42BPA MROH2B LRRIQ3 CCDC50 ADRA1A CDKL1 CACNB2 HCRTR2 PRKN KCNH7 MED16 BAIAP2L1 ABHD6 DIAPH2 CCDC60 TTC27 TOX CDK8 TMX4 EML5 ATP6V0A4 OTUD7A AFF3 KCNH8 KAT2B CATSPERB UBA6 PHGDH CSGALNACT1 CADPS2 NDST1 IFNLR1 SRGAP2C SYNPO2 WASHC3 TMPRSS11D LAPTM4B TENM4 KIF9 SV2B SH3GL2 RNGTT MORN1 VWCE TIMM22 SMOC1 AOX1 FOLH1 LRP1B ZNF385D MYO16 MITF DTHD1 XKR9 SCAF11 TEX11 SLC27A6 LILRB3 DYNAP RBCK1 NEK10 GRIA4 CCDC120 PKNOX2 HEY2 NRG3 LMBRD2 COL19A1 PRDM10 ACBD6 SHTN1 HPSE2 SPINK2 SAMD12 IKZF1 STEAP1B ADGRL3 MIPOL1 PLCB1 ARHGAP36 GALNT7 ACVR1 CDK13 LAMA2 BBX CCDC13 PPP2R3B PPFIBP1 ENDOD1 BAP1 ZBTB7C ZNF518B PHACTR3 NUP62CL XXYLT1 DNER B9D1 AGPAT5 OPCML NSMAF PLAA THRA THSD7B TMTC2 SMC6 IQGAP2 SGCD NHLRC2 NTM HYDIN TATDN3 PHKB FHIP2A GLG1 UBE2E2 XKR3 TSHZ2 COL6A5 BTK ISY1-RAB43 RTN4RL1 GPR39 VEGFA PPP6R2 MOXD1 GATB MAP9 CPT1A ADAMTS20 SLC14A2 RPN2 ASTN1 C17orf67 NOL4L HHLA1 WDFY1 RHOBTB3 GABBR2 DGKH CTTN CROCC AAK1 PCCB PEMT A1BG RFC1 NALF1 IL1RAPL2 DYNC1I1 NFKBID NBPF20 NR1I2 WDFY3 ADGRG1 GALNT17 CPNE6 VIRMA ISM1 HS6ST3 GPM6A SIRPB1 TMEM45A HMGN5 RAB10 PLCE1 PSMD1 KCNMA1 CSMD1 PPP2R2A CDH5 UGT8 ACSM2A NHLRC3 ETV3 VMP1 UNC5D TRABD2B COL4A6 ARVCF FSIP2 KLHL8 FAM227A KIAA1328 C8orf34 INPP4B CFAP52 CHN2 CEP126 RANBP17 CR1 MTSS1 CCDC148 KHDRBS2 PRKCB TCF12 CLVS1 RIT2 FAM13B STAP1 CCDC158 ASCC3 SYT16 CNTN4 METAP1 NOL11 PDSS2 DLG2 KIAA1210 FAM184B CEMIP2 TAFA4 EPHA4 TMTC1 TMEM117 CHST9 ANO4 THBS4 GALNT10 C1orf74 LARP4 ABCB4 RALGPS2 AP3B1 RADX AIM2 GRHL2 HTR2C RGS21 HS3ST3B1 ZSWIM2 WDPCP RNF125 TNPO3 ACSS3 MAP2K5 FBH1 TLK1 DIP2A DOHH NEB UHRF1 FRMD6 CAMK2A CCDC141 PRRC2C CWC27 ERBB4 PLEC LRRCC1 RNFT2 NOTCH2 C8B ZNF267 UBE2D3 CFAP43 USH1G FYN ZCWPW2 TVP23B SLIT1 MS4A6A PCDH11X THSD7A MED13 SBF2 GRM6 PPFIA2 CAPN7 FAP ATRN LYN MGAT4A PCARE SH3YL1 NLGN1 CSNK2A2 JAZF1 RNF145 TPRG1 TIAM1 AFF2 BCL2L1 ATP13A4 SWT1 CSNK1A1 CSPP1 STARD7 COG5 BCL7C MAP3K20 DYSF RNF150 ADI1 PREX2 BPI KATNIP NUP155 KATNA1 FUT8 RELN ZNF71 RIMS4 DACT2 ZFY FLT3 TMEM252 TRIP12 FAIM2 NSD3 INTU CDH13 WRN MAP4K3 WDR88 SOX6 ERLIN1 PIGZ TMEM232 LSS PODXL2 USH2A LRMDA TMOD2 MAP2K3 RETREG1 HERC2 SLC24A2 PTPN11 FSTL5 MDGA2 RPA1 SHC3 KIF26A FOXP2 MAP2K1 KHDC1 DNAI7 DNMT3A HDX ABI3BP TMC1 RSRC1 TMEM135 SMOC2 ANKRD36C EIF4E3 POLR2J3 UBR5 KCNAB1 FAT3 CFHR4 NFAT5 SNTG1 CTTNBP2 CD38 ATP11A CFAP299 GALNTL6 NRXN3 UNG BLVRB MTTP DCC LRRTM4 PDE11A DNAI3 SMCO4 SLC30A8 HOXB9 ZNF43 DNAH6 CENPP EIF3A NEGR1 BET1L ITPKB OSGIN2 AGO2 DNAH14 KATNAL2 EHBP1 ORC4 CUBN NDC1 ANTXR2 ELK3 TASOR2 GRIN2B LNX2 ARHGEF4 LARGE1 ATP9B ADAMTSL1 EPB41L5 TXNRD1 CADM2 SLC40A1 SRGAP2 CPA6 FOCAD VSNL1 BTNL9 MME CCNC ABCA13 SLC22A3 RYR3 CDH2 BRF1 PPP3CA MLLT3 EFTUD2 DENND1A DEPTOR FAM184A CLUH COL4A5 TBC1D3K DRD2 ZCCHC17 CCNB3 SH3GL3 MKX BMERB1 BLNK JMJD1C PROM1 DCAF13 SEL1L2 FMR1NB FAM168A MICAL3 FAM13A ARAP3 MCCC1 CHD6 YY1 CEP44 AHI1 NBPF9 SMG6 CYP2C18 LCN9 CYP4F22 QTMAN PDE4B SERINC5 RASGEF1B SLC39A9 PLCH1 BMP5 FBXL19 CDH12 SCN2A RTN1 DGKG CMYA5 NUDT4 COL22A1 KCNK12 SLAMF7 ATRNL1 CFAP44 NOVA1 ALK DENND6B UTRN GRM1 MCCC2 GOLGA6L22 SPATS2L MAP3K2 PDLIM5 CARD10 PARD6G PITPNC1 MACROH2A2 PRKG1 PPP1R9A KCNQ1 PTPRD CEP131 SVOP B3GAT1 SAXO5 MTCL3 MATN2 CASZ1 RNF6 FRMD4A KIF19 ITSN1 TBC1D14 ANKRD30A GREB1L RERE WDR70 ABCB5 SDHA INTS9 CACNG4 GADL1 CUX1 UNC5C GPC6 SORCS3 DPP10 KIZ IGDCC3 SP100 DNAJA3 NELL2 DLGAP1 CHRDL2 L3MBTL4 FAM107B TBC1D5 HMGB1 EBF1 IPO5 APBA1 KCNIP4 ATP2B1 ZBTB20 MMS22L AOAH ATP2A2 TJP1 TNRC18 CATSPERD CERS2 EVC2 BIRC2 XRN2 TENM1 ARID1B AMD1 CYP4F3 ALX1 RARB AFTPH ARL13B CHM SHANK2 JARID2 IGF2BP2 CCDC171 MGAT4C TFB2M NFIB NOD1 SLC41A2 EVPLL GPC3 OXSR1 RSF1 ZNF444 FGD4 JUP CALN1 ADAMTS6 SCN4A CNTN3 CDH20 SDK2 CCDC170 POU6F2 ROBO1 XYLB MTUS1 FAS LEMD3 GABRB2 SLC35E2B SLC4A4 CHODL KCNK9 POFUT1 L3MBTL3 KCNN2 ZNF536 PTK2 COPG2 PEAK1 PCDH15 KIF26B CENPM PKIB GABRG3 DYNC2H1 DCHS2 ZFAT NYAP2 BBS9 TCF4 ZNF780B CEP112 TRMT2B EXT2 VWA8 TTC8 PTPRK GUCY2C VIPAS39 CIDEA FSD1L SSR2 APBB1IP ARHGEF26 KIF18A GYPE ATP13A5 ZNF610 CCDC144A TAF5L GRIK4 OS9 ONECUT2 ST6GALNAC3 MED27 TMEM132C NFATC1 STAM2 SAMD3 NRDC THEMIS SPTBN4 P2RY8 STK38 PRAMEF15 CNOT9 FARP1 PCDH7 IQANK1 FAM20B SPOCK1 TMEM236 NELL1 DAB1 GRAP2 SH3BGRL CRB1 ATP8A2 DCAF5 TRIM37 NALCN ANAPC5 IL1RAPL1 LCOR PINK1 CCDC69 IGFBP5 YBEY DNAJC5B LRRN1 CACNG2 PLEKHG5 LYPD6B DNAH12 MBD5 ANGPT1 ERICH6 FHIT BAZ2B SRRM3 FNIP2 DCDC2 ST14 KCND2 LDLRAD4 RAB38 EPHB2 TTLL10 PPP2CA WAPL HS6ST2 AGBL1 DNMBP WDR37 ZBTB38 SRP68 CCND1 RAP1GDS1 PACS1 SLCO5A1 ARV1 RIMS2 CSTPP1 MLIP DZIP3 SLC38A6 MTX2 UQCC1 MAP4K4 CDC42SE2 DIS3L2 VAMP3 YPEL1 PDE10A HSPBAP1 GABRB3 MYBPC1 FMN2 HMCN1 PRKAB1 UBR4 PLXNB2 MAP4 THUMPD2 MROH9 RALYL RNF144B SLF1 ZMYM1 NR2C2 SHISA6 DNAH9 CAMK4 DOCK4 SIL1 TMEM163 SBDS SCAF8 ARHGEF28 CADPS SSBP2 BLZF1 CGRRF1 USP40 SULT2A1 NSUN7 ENY2 R3HCC1L RHOBTB1 CPM RILPL1 TAB2 PXDC1 CFAP46 EPHA3 LPP TM2D1 PARP8 GRM8 STK3 TRAP1 SMPX PRAG1 ATP9A CETN3 COL6A6 SLC8B1 KCNQ5 AIG1 PCSK9 NRXN2 USP12 GHR SPATA6L GLT8D2 HDAC8 SACS SAMD5 ADCY1 SASS6 KIF6 PGM5 PREPL SEZ6L GUCY1A1 TSACC ARHGAP15 VPS13C MYOM2 TNKS2 CNTNAP4 ABCD3 BAHCC1 SEMA3C ZNF365 ASS1 NTNG1 AGFG1 TRPM3 PKIA RUNX1 BRAF JMJD6 ATG4C NCALD TMEM233 RBFOX1 PPP1R36 PRDM16 FUT9 MAGI1 CCDC178 AGTR1 KLRC1 SLC6A6 ZNG1E CENPE ZMAT4 CALHM1 PKHD1L1 PTPRQ SLC17A3 LRRC8B CPED1 HS2ST1 NBAS PELI2 PTPRR FAM135B RAPH1 NUP214 KCNH6 SPAST KNDC1 GULP1 CD200R1 SERPINE3 SLC9A9 SKAP1 MCPH1 PRKD1 RNF115 CS MBP RPRD1B PAX5 RAB40B PAK3 RSPO2 RELCH FBXW12 GCNT1 TMEM43 ITGB3BP R3HDM4 CNKSR2 TRHDE TFAP2D PLBD2 CCDC102B AKAP7 PHF20 SCRT2 FRMD3 ZHX2 RABGAP1L UNC5A ABCA9 CD163L1 PPARGC1A DOCK1 ZRANB3 NEDD4L DPP6 NKAIN2 TMEM108 RIMS1 IL19 RYR2 PASK MRPS31 EBF3 HECW2 CEP170B AP3S1 OBSCN LIPH PIWIL2 CCDC138 ATXN7L1 DGKI NCKAP5 COL25A1 EEA1 CTNNA3 SYN3 STXBP6 PRKACB PLEKHG1 WSCD2 TBCK KANSL1L OCA2 PRKG2 C17orf107 CCSER1 SLC35F3 RALGAPB C1QTNF7 ZMYND19 FOXO1 COL23A1 NCAM2 RAB31 ENPP1 CNTNAP2 PHLDB1 SMYD3 PDE4A VAC14 CNST BCL9 TRPC1 RASSF3 SLCO3A1 CDKAL1 NBEAL1 SRC CHFR TP63 TENM3 CYBRD1 PLD5 GTF2F2 ANK2 ENAH ACP6 SUMF1 SLC4A10 RAD51B PFKFB3 WNT7B FZD3 LDAH TBC1D31 SPAG17 TMX3 CIROZ CPNE4 LPAR1 PARD3B C2CD3 LINGO4 MBTPS2 RSPO3 ERC1 ABHD18 ACAD9 PUS1 VRK2 TSBP1 MAGI3 PTGER3 SLCO1A2 LEPR RFX3 DTNA NACC2 IGLON5 KALRN EBF4 KYNU CNNM2 MUC2 TAS1R3 KCNK1 SNX29 GSG1L RMND1 UNC93B1 GNPDA2 ERMARD ADGB PGLYRP4 NRP1 CSMD2 ROBO2 ASIC2 TNRC6A PGAP1 ROCK1 DYNC2I1 ADAMTS17 PPARD FRMD4B SOWAHD KAT6A RAB7A BRINP3 RGS5 HMGCR GALNT9 DOCK8 SYT14 PRKCH PAPPA2 CCNJL SYT7 CDH4 KMT2C ZBTB44 IGSF21 CNTN1 RAD51C SETD5 PAN3 ARID5B SLC9A4 POTEM FBXL17 ADAM12 METTL24 FBXW7 ST3GAL4 VPS13A DOK6 MAP7 MYO3A NSMCE2 SLC9C1 ELMO1 FAM153A TCF3 SAR1B ATF7 SMAD9 PIP5K1B APOL6 UNC13C FGF13 RNF11 CNTN6 GALNT14 PLPPR2 LMF1 RAD50 PLCD3 SLIT2 ZNF148 CDYL ZC3H3 CNTNAP3B FBLN7 DNAH8 NPIPB11 KAZN PTCH1 SETBP1 SEMA6D FCRL1 PNPLA6 LHFPL6 ESRRG DEFB123 ZNF804B CERS3 YIPF7 ANKRD30BL SLC5A11 BTBD9 ADAMTS19 SVIL B4GALNT3 PEAR1 EBF2 FAM78B VPS4A CTNND2 GRIN3A VGLL4 NEK5 PCDH9 CDH18 GSTA5 DPY19L1 STXBP5L TFAP4 MFF SYNE1 ANO3 DEPDC1B TCF20 ADGRF3 NUFIP2 SH3KBP1 MAGI2 RPS6KB1 ITGA3 GLDC LHFPL3 EYA1 MUC7 CNBD1 TRIM36 NSUN3 SORCS2 TMEM178B RAPGEF1 TANK CRPPA DIXDC1 SUMO3 SPPL2B AGAP4 DOCK2 GEMIN5 NCAM1 RC3H1 NBPF1 ADAMTS12 FGF12 ZGRF1 TANGO2 NAALADL2 SLC47A2 ZNF521 EXOC2 TMEM212 NRG1 ASZ1 EED COBL NKAIN3 PSEN1 CISH SASH1 HLTF PRDM5 NEK11 COBLL1 EPB41L3 SRCIN1 AGBL4 MROH8 DPY19L2 PHAX NR5A2 ACP7 KLHL2 PCDH17 TMEM132D DTWD1 FSD1 ZNF564 ENPEP WDR17 SMCO1 PLA2G2D APCDD1L POGLUT3 SLC37A1 CACNA2D3 NDST4 MECOM MSH4 MN1 NOVA2 CADM1 MCC PPARG COL11A1 BCAT1 TBX2 CDH8 C2CD5 PRICKLE1 FNDC3A WDR49 SUGCT NUDCD1 FAM78A FDX1 CFAP20DC FRMD5 PLCL2 MAML3 CIBAR1 FHOD3 GRID1 STK32B TTC28 SPAG16 OXR1 UXS1 VPS13B PEBP4 GRIP1 GPHN FAM227B NPAS3 GLIS3 DLGAP2 SHISAL1 MROH5 KCNH1 ADK DGKD GPR158 PPM1L AMPD1 CALCRL TRAK1 ZNF98 DIAPH3 QRSL1 ARMC3 ELOVL5 PPM1E SULF2 PCSK5 KHDRBS3 FANCD2 YPEL5 SYTL5 LSM8 GPR137C CCDC7 TAF4B PRKCE LUZP2 EGFLAM OPRK1 NHSL2 NDST3 SLC10A7 ARID3A DNAJC13 CA1 CNTN5 ABI1 PPP2R2B RBP4 LRFN2 TNKS TUSC3 SLC16A7 HS3ST2 GALNT13 PAG1 ABCB7 GRID2 FBXL7 RCBTB2 TTC1 GOLGA8O DACH2 SDHB TTLL4 CYYR1 SPINK1 PHACTR1 BABAM2 ADIPOR2 OPRD1 AGK ST6GALNAC5 PLEKHH2 SH3PXD2A SLC35F4 TPTE2 CNTNAP3 KIAA1217 PLEKHD1 CDH23 STPG2 CCDC152 CBX3 MYRIP PDE1C HTT NSFL1C LINGO2 ARIH2 MAST4 RUNDC3B CFAP47 TBX19 SPHKAP ANKS1B GYG2 EPB41L4A ARHGAP20 CHST15 NOS1AP CA10 PBRM1 MYT1L TRPS1 DEAF1 HDAC5 ENPP2 RPS6KA2 CCDC136 NIPAL3 CREB3L2 SLC8A3 ZZEF1 CERT1 MSH6 TAFA1 MYPN LRPPRC DSCAM

Column: mcr-22-0635_supplementary_table_s2_suppst2.xlsx-BAP1mut_C5_1_strelka_muTect_som-GeneName
Caption: WGS MeT5A isogenics  Click here for additional data file
Genes (1946): MEGF11 CDC42EP2 DCLK1 CARD10 ANKRD36 ABTB3 FRMD5 STK3 MIPOL1 RASGRP2 KCNH7 MAPK10 DOCK1 CYRIA PRKN MSI2 PEX5L HOXC13 TLL1 CAMK1D CELSR1 ZNF385D ARRB2 MYRFL CDH5 CLSTN2 ARHGEF35 FNBP1 ACACB ACTN2 GPR156 BKGD MCPH1 FXR1 PADI4 GLRA3 DMD GPHRA GABRG3 UBP1 PCDH15 BMP2K CYBRD1 CTBP2 ZNG1E MLLT3 RGPD3 KCNJ16 SSNA1 GRIN3A SLC38A2 CNNM1 ALPK1 FRMD4B TRHDE SLC37A4 PGS1 KYAT1 YBEY PCDH11X ZNF236 NHEJ1 KIF24 PODNL1 FAM168A XIRP2 ITFG1 THSD7B WDR37 UBA6 RPA1 HCN4 PTGER3 SCN5A MAGT1 VIPR2 DHX37 ATP2C1 C1QA ZMPSTE24 SORCS1 NSL1 KCND3 ATP8A2 RUFY1 PTPRS PARP8 MAGI2 LSM12 HIVEP1 MECOM FARS2 RUNX1T1 MRC1 PTPN12 CENPQ ELMO1 PAN3 ADGRL4 CLEC18B KIF26A TTC7B DYNC2I1 LGALS9B SYNGR1 GDPD5 CUBN RBFOX1 AP3D1 PLCL2 THSD7A DNAJA3 NT5DC2 PPP2R5C C5orf22 MAML3 GPATCH2 GLI1 RHOT1 RHOBTB2 RAP1GAP2 SIL1 KCNC2 FRMD6 MYO3A RPS6KA2 RUNDC3A GREB1 FN1 TTC34 LRRTM4 DTNA SLIT3 FAM185A ADCY1 TFAP2D NHSL1 PCDHB15 TMEM232 SAP130 TOR1A ST18 G2E3 ADGRB1 HECW1 DRD2 TMEM132D NFYA MAP3K8 FNDC3A ANKMY1 NOX4 CPNE4 AKAP3 TMEM45A HAPLN1 NKAIN3 DAP3 STXBP5 TOGARAM1 DCAF8 ARL6 GNAS NUP214 ABR NEGR1 CDH13 MATR3 TRPV1 ERBB4 RECQL KCNK6 TSKS KCNA6 MAP4 ZNF423 TNIP1 CDKAL1 PIP5K1B WWP2 KLHL32 ATP1B3 R3HDM4 GRID2 CDKL5 DCDC2B DARS1 HACL2 NDRG2 COMMD6 ALPK2 CPA6 MIB1 ACVR1C LRFN5 ZNF267 AASDH PSME4 SLC35D2 COL18A1 EXOC4 ZPLD1 RABGAP1 POU6F2 SCMH1 HDGFL2 ZFPM2 SCAF1 SH2B3 ACSM2A BIK UBE3D ATAT1 KCNJ10 MBD5 PSEN2 TOPBP1 GCSAML BARD1 APPBP2 ADAMTS20 SHISA6 FAM131A CACNG3 ACSBG1 DLG2 FSTL5 SPRED2 ZDHHC9 CYP4X1 LHFPL3 DDX3X CNKSR3 ZHX2 RNF31 TTC8 KHDRBS2 LYPD6B CCDC126 FRAS1 CPEB2 AMPH ADAMTS3 NRXN3 GP6 IL20RB DGKG AOAH CHST8 ODAD2 PTPRR DSCC1 ADRA1A PTPRG CA8 CPLX2 TBXAS1 NCAPH2 MPDZ CNTNAP3B EHD1 SLIT2 BCL11A EPB41L3 ZNF831 ACTR10 LRPPRC RTL4 SGCD MITF POM121 RGS17 CERT1 COL6A6 CACNB2 SHLD2 XRCC5 TBC1D5 SLC9C2 MCU ERC2 VPS54 PPM1A SMOC2 RAD54L2 ABCE1 DPP6 DNAH6 ZBTB14 CKM TMEM164 GAD2 IL13RA1 SLC9A8 CDK5R1 ZNG1B PDE4D CAPN2 NDST4 AKAP7 DNAH14 STRBP SPDYE5 IPO11 SASH1 FOXP4 PXDNL VWA3B F5 LRBA IL1RAPL1 RNGTT WDFY4 RIBC2 TNRC6C TUT4 PSD3 CIT RAPH1 CDK11B KCNIP4 UNC45A FLRT2 N4BP2L2 SHANK2 CFI MCTP1 XKR3 TSFM FMN2 CNTN1 LPCAT2 EPM2A FNIP1 MALRD1 CFAP54 HJURP TRAF3 CENPE CCDC57 LAMP3 PIWIL4 SYNPO SH3GL3 PELI2 HDAC7 NUDT4 ADGRE2 SLC1A2 EAPP TNFSF13B ZFP30 SMYD1 GCNT1 C2CD3 THOP1 CPQ VASP SNED1 MB21D2 DENND2A CYTIP ADCK1 UTRN FZR1 KNL1 RGSL1 BAG4 ESRRA ST8SIA4 CDH2 SORBS1 TENM2 GHR GABRB1 ZFY CCDC183 CTNND2 NALF1 CCDC178 SYT17 BCL9L SND1 TMEM178B FADS1 FGGY LPP NEDD4L SAGE1 CPED1 BTBD9 FOXD4L3 EIF4EBP1 SPSB3 TLE1 SDR9C7 FAT3 NCOA2 TSPAN5 NAALAD2 KCNJ3 DOLPP1 TARBP1 GTF2E2 UNC13B TSPAN9 NEK4 ATAD2B BABAM2 SPHKAP THRAP3 ABL2 DPYD EFCAB6 SPAG16 ADARB2 CFAP221 DCC GOLGA8M RAI1 LRRC63 SNX4 ANKRD36C CADM2 GRM1 USP13 PREX2 GFOD1 ASTN2 CAMKMT MTSS1 THBS2 CDH12 CBFB BAIAP2L2 SEC14L4 PPP3CA KCNH1 PMS1 CHEK1 RAPGEF1 SDK2 PRPF40A KLF12 FNIP2 NSD3 IL1RAPL2 MROH9 PRDM5 ZDHHC22 VPS16 PDIA6 ATG10 THBS4 ST14 GRIK2 TAFA2 SMCP SDF4 BET1L UBTF SLC22A15 PKD1L1 TTC27 FBN2 BRAF XRCC4 IQUB GLIPR1 ADD1 LMBR1 ITGA9 PRRC2C HOXB3 ADGRG2 GYPE SRRD ADAMTS17 DCXR CCDC77 CLRN3 DMRTB1 ADAM8 EXOC7 ITPR2 MROH2B GID4 HCRTR2 PGCKA1 CNBD1 HHEX KATNAL2 HECTD4 RAB22A THUMPD2 RASGEF1C LCOR PRKAR1A ATP11A SLCO1B3 VAV3 IARS1 ZNF841 GPC3 ACSBG2 ATP8B4 DIS3L2 RBL1 FOXA2 CAMSAP1 PMEL PTPRM MEF2A KCNN1 PTBP3 MGAT4A TMEM200A CD86 TAFA1 PRRX1 ANAPC11 CCDC191 DDX50 TNS1 PNLIPRP3 MAPKAP1 TXNRD1 ZBTB45 HMGCR BDH2 ARHGAP20 TSHR TMEM135 PLD4 TUSC3 KCNMA1 CA10 ZNF839 ABHD12 MAML2 TMC7 RIMS1 CBX3 GPM6A WWC1 ZNF268 TRAF7 STXBP4 GRIK1 REPS2 NOTCH2 CDCP1 BRWD3 CAPN15 COL23A1 TRIM58 TTLL1 TMEM108 IFT25 CMKLR1 RSU1 SPATA16 GPC6 NKAIN2 KCNJ12 PTPRN2 PPP1R9A GALC GPR158 ITSN1 ITCH HPCAL1 DLK1 HS6ST2 DLGAP2 PLXDC2 HR PRIM2 APOB HHIP VIT MTNR1A RAP1GDS1 KIF15 TRAPPC11 GMEB1 CCDC172 GRK5 PRPF38A DOCK3 ADD2 UNC5D SCN11A MPHOSPH9 ACSS2 FAM110B IGF1R TRPS1 CCDC152 LONP2 CACNA1H USH1C ACBD3 UBALD2 SLC2A12 DNAJC21 TBC1D19 UMODL1 GC MRAS OPCML NCAM2 MEIS3 MTA3 CGRRF1 KCND2 ITGAE MYO1D SEMA4A CD200R1 BIRC2 ERAP2 ALCAM LIG1 PLEKHH1 GOLGA6L10 SDCCAG8 SNX7 RBPJL IL4R XKR4 AMDHD1 SCAPER LEPR FANK1 RBM19 PRR14L PCSK2 ANKS1B SESTD1 SPP2 HCN1 ACACA NFATC3 RBM20 PLPP1 BOP1 FYN ICOSLG SMARCA2 SAMD3 MED27 L3MBTL3 CLUL1 ADAT2 EPAS1 COL15A1 DCTN2 WWP1 LAD1 TAF4 HDAC9 DPY19L1 CERS3 AP2A2 B4GALNT3 CRIP2 SERPINI2 PNKD CBFA2T2 RGPD1 NINL SLC2A14 ZRANB2 OR2L13 KCTD21 ARHGEF5 AHCY DOK5 PLCH2 LRP5 HTR2C SSBP2 TRIM16 DNAH17 HMGCLL1 MAN1A1 ANK2 ADGRV1 TSPAN11 CD163 C18orf21 SLC9A9 SASS6 ZMYND11 ERC1 NLGN1 JMJD6 LCMT1 AUTS2 CACNA1A SRRM3 CAMK2A ENTREP2 NEK11 GRM7 RSPO2 PCBD2 HNRNPA3 PCDH7 COL25A1 CTNNA2 NACC2 LFNG TSHZ2 CFAP44 FBXO46 ZNF548 ENTPD7 C6orf120 ADAMTSL1 ARHGAP26 NDST3 F13A1 VEGFA SRGAP1 PGAP2 PKP4 UBE2E2 PEX7 ZNG1A NBEAL1 TIMM23B RGMA FHIT PPP3CC DACH2 IKZF1 CRELD1 NOS1 CACNB4 STT3B ITIH5 TTC9 CEP57L1 OPRK1 KCNAB1 NLRP5 SIMC1 YPEL5 CDH18 CDC42BPA GRM3 BTK FERD3L CHSY1 LRRC1 AAK1 ABHD12B DNAJC12 EPB41L4A AKAP1 NOVA1 KDM7A ZMYM4 ZNF146 RBM44 MROH8 BAZ2B ZBTB20 TMEM116 NOTCH3 ERP29 SYT1 SHPRH CTDSPL HS3ST2 CNTNAP3 AP1B1 COX7B2 SLC27A6 GNAQ CHCHD3 MYH6 PALLD SNAP91 NUP62CL NOSIP EYA2 WSCD2 ADAM12 PLB1 OVOL2 EPHX2 NXPH1 LIF KIAA1328 EGF POTEG BIRC6 THADA ARHGEF4 FAM135B SLC22A25 HS3ST4 DPP9 PROX1 SSPN CYP2R1 MBP LMF1 TCF7L2 EGFL6 BCAT1 RELN GRHL2 HDAC4 PDLIM5 C1QTNF7 DLGAP1 WDR70 SRSF6 CMTM3 ATP2B2 GPRC5A ZGRF1 DSCAML1 OSMR ARHGAP29 ZBTB44 KLHDC10 RGS20 RABL2A XRN1 PAK5 MGMT GOLGA8B LINC02210-CRHR1 DUSP5 PIN4 PTPRN MTSS2 CPEB1 PKN3 COQ8A RSPO3 LSM5 HNRNPD PLSCR5 MYT1L APP DDX59 TPK1 WRN FBLN7 SYT2 GFRA1 HPS4 HNF1B RORA NRG1 FAM53A SRGAP2C SGCZ RDX SYNRG FOXO1 BRINP3 RYR2 SZRD1 GCC2 SENP5 RAB20 GRXCR1 PHF11 IGSF21 VPS13D VPS41 TTLL7 ABAT PNPLA7 INHBC KANK1 GAL3ST2 PRKCQ FUT9 KIFAP3 NEDD9 CATSPERD KATNA1 LEF1 ACCSL TENM4 ZRANB3 CD163L1 BIN2 ATL2 PTPRQ CLPB PRKDC MBTD1 KMT2C CXCL13 TRIM33 DNAAF10 SKAP1 NBPF12 TLE4 LDLRAD4 CCDC144A TGFBR3 GTF3C3 CTNNA3 VIPAS39 TMTC4 HTR7 SLC2A13 GRIN2A SPOCK3 STON2 MLIP LRRIQ1 BMP5 OSER1 TRIM49 TET2 PRDM16 GNAL DOCK8 AKAP13 RBFOX3 COPG2 CAB39L ZEB2 UNC13C GLG1 TMEM185A SGK1 DEFB124 KCNK1 NPAS3 RNFT2 MEGF9 TLDC2 KALRN PIWIL2 MROH2A LCORL RIPOR3 XKR6 SLC8B1 VAV2 AKAP6 DCX CNTNAP4 LRP6 CRB1 DLX4 SNCAIP DNAAF11 SHISA7 NRG3 DLGAP4 GORASP2 FCHO2 GFRA2 POLN PSKH2 PLD5 CEP170 AKR7A2 RALA AIM2 KCNQ5 PRDM6 HDAC11 CCSER2 LRCH2 HYDIN MED12L COL14A1 KCNB2 PACRG TRDN ADCK2 CYFIP1 ATP9A ANO4 HS6ST3 FOXP2 CREB3L3 SNX13 SMARCD3 LY86 SYT13 CACNA2D1 DTWD2 RUNDC3B POGLUT3 HHAT NFX1 GNA15 SBF2 GRID1 ZDHHC11 GABRG2 SEC16B TPCN2 INTS4 NCOA6 ATP11B FAT1 CIRBP RPS6KC1 GGTA1 SHROOM4 ERICH1 CRB2 DGCR2 ITGB6 MYO16 FGD6 SPIN1 WWTR1 ACSS3 ITK PPP6R2 PHC3 CDK17 UBE2H ME3 DOCK4 PIK3R6 EBF1 SDHC RAD1 C1orf87 NUMA1 WDR7 GALM PRKCI MBOAT2 DPY19L3 PCSK5 TMEM132B SATB2 FUCA1 CNTN5 MMP16 DLG4 ZNF804B TMEM184B EBF2 MAMLD1 YTHDC2 ROBO2 ART3 CFTR PAG1 MAPRE2 TBK1 ZBTB25 ATRN CCDC7 UNC80 LRRC43 LINGO2 LRRIQ3 CCDC171 TTLL4 PEMT NALCN ZDHHC14 MAST3 MTX2 CIMIP4 CARHSP1 DNAJC3 NIBAN1 FBXL17 CCDC148 APELA LIN28B DNAH3 ADGRL2 CACNA2D3 PIK3R3 NRSN1 IL1RAP RUNX1 FIBCD1 MRRF SLC15A1 ALDH8A1 KDM2B MNT CPXM2 CNTN3 CDKN3 MDFIC ABCB1 SPRY3 SYNJ1 CPS1 RALY EBF4 TMTC2 HERC2 GYPA COL19A1 DESI2 ARFGEF2 STAG1 MKI67 MTMR10 EPHB2 NME7 FCHSD2 TTC3 DIP2B PHYKPL TP53BP2 THSD1 GRIN2B GOLGA1 PDE11A TNIK ATE1 GPR152 PTPN21 NTM PAX3 HGSNAT SSBP3 TLE3 EHBP1L1 WDR49 LMCD1 CCDC112 ST6GALNAC3 IGDCC3 PHF20 PMS2 NOMO1 GRIP1 PKHD1 CASP5 STX3 HS3ST3A1 NOD2 ANKRD28 ZSWIM5 RALYL SYT10 MIER3 PHACTR3 CRISP1 ABCB5 ATRNL1 ACAD10 CSMD2 DPP7 ARL13B EYA4 C6 INPP5A MUC5B USH2A GALNT14 C8orf74 DTL PIK3R5 PODXL2 PTPA MACROD2 ALDH7A1 CARMIL1 DNAJC11 SLC44A5 TMEM117 MXRA5 EPB41L2 ATXN7 HHIPL1 SUSD6 C8orf34 HORMAD2 TNPO3 CCSER1 VPS13B EVI5 TAOK3 PLBD2 PLCB1 SLC25A10 KLHL2 CSMD1 CPNE8 CDH8 WDCP TJP1 SCARA3 CNTN6 PLEC ADCY2 TBC1D32 TBC1D22A GNB4 SIAH3 SLC39A11 RASGEF1B LUZP2 TTC29 DNAJC1 BPI CFH ZNF385B SBNO2 ADGRE3 OPRD1 ALDH1A2 PRELID2 IRF3 BMP6 TNR ASIC2 KBTBD11 AGBL4 LUC7L3 TMX3 NFATC1 SLC15A5 XKR7 ATP13A5 MICU1 KIAA1217 SETD3 LARGE1 SNX24 DNASE2 GREB1L MTREX AFF3 NFKBID SPOCK1 CCDC102B SLC10A7 TAF4B MIDN RNF144A SPAST CHST9 SRPK2 SYDE2 NRXN1 PRRG1 SPPL3 KAT6A MLLT10 DUSP10 FAM120B PDE4DIP C8B NOPCHAP1 SUCLG2 PHTF1 CEP131 RASAL2 SLC38A6 ENTR1 SPTBN1 ARSJ ANKRD30A CAMTA1 ZNF536 KLHL1 VWA8 ADAM10 ST6GALNAC5 ARHGAP32 MKS1 SORCS3 KLHL29 AGTR1 RAB2A GRM5 INPP4A NCKAP5 GPHN ADAMTS2 SIX4 ROBO1 PLXNA1 CHSY3 EZH2 DTHD1 ANO10 PBX3 MED15 CDH23 B3GALNT2 INPP5B PDE7A GAD1 ARHGAP15 SLC41A2 AGBL1 TRMT2B NTNG1 MYL1 ZNF775 AGK PLSCR2 RECK DLX2 ZMIZ1 ZDHHC3 NELFB CNGB3 FAM227A ZNF251 SPOPL TMEM144 DNER ZCWPW2 RPTOR ACAP3 FOXN3 DMC1 RUFY2 LPA ADAMTS6 ZNF564 USO1 ANKS1A CTNNA1 EYS GALNT2 MSRA RNF182 MAST4 GPC5 GAP43 CYP19A1 ORC4 CALCR PRKD1 NWD2 ABI3BP SPSB4 IBA57 CNTNAP5 ARRDC4 TRAPPC9 YIPF7 KLC2 KCNT2 NR2F2 KLHL3 FZD3 SLC10A4 SUGCT CDC73 SUSD3 ADK SYNDIG1 EIF5AL1 CDKL4 MOB3B KANSL1L PPM1H TTLL2 KIAA0825 DAB1 ERICH6 PPP6R3 NELL2 SRGAP2 ZNF44 TRIM36 ZNF696 CYP46A1 LIPH ZNF521 CCDC146 HMG20A FIGN ATR WNK1 SH2D2A CDC37 DOC2A NIN NAALADL2 KYAT3 ADIPOR1 PHF14 MCUB LHFPL6 ZFC3H1 TAF5L CAMK4 DSCAM SULF1 FOXP1 SETDB2 POTEM TP63 LRRN1 WWOX ARID1B KLHL4 APBB2 ERBB2 PBX1 TNFRSF13B USP28 ETFRF1 B9D1 HSD17B3 RTN1 CREB5 RAD51B COL24A1 HRK TM9SF3 AGPAT5 SLC17A1 WDR72 IMPG2 LIN7A STK39 CNR1 GRINA PLCH1 SERPINI1 NBPF11 WNT2 PEPD COX10 PPFIA2 SUMF1 EBF3 EIF3H DOK6 LRFN2 CCDC60 MMRN1 MAP2K5 PTF1A RFX3 GRAMD1B ALKBH1 RGS6 AFF2 TBC1D22B SLFN13 ADH1C CD4 SLC9B1 BPTF SIRPB1 DHRS3 MKLN1 RNF212B UBE2D3 GOLGA6L22 PXMP4 EVA1C ING2 ZNF572 ATAD3B SQSTM1 PIK3CD ACTL8 TMC4 SLC66A1 TIMP2 SLC24A3 ANKRD26 AK9 CHD2 MAP2K4 SLC3A1 CCDC170 STPG2 TRIP12 GABBR2 STAC COL11A1 CNTN4 DYNC1I1 SLC43A2 F8 RASSF8 INTS9 FGF12 GALNT3 ANK1 ZFP64 PCDH11Y OSBPL6 NTN1 MGAT4C PAX9 PRG4 RIT2 KIF26B HSPD1 DNAJC13 BAP1 ANO3 PTPRD SLCO5A1 SH3RF3 TMEM131 CNTLN TRAPPC1 ZNF804A CDH4 GATB GPR39 HEY2 NTN4 SEMA3E SLC25A21 GPATCH1 CCDC88A MBOAT7 ABCA10 CHN2 DNMT1 RGS9 ASAP1 NDUFA5 LRP1B TRPM3 E2F3 DRD3 NEBL CPEB3 NBEA PDE8A CELF2 KIF6 B3GALT5 IL16 NUP155 PRKG1 CSMD3 SPTSSB CACNA1C SIRT2 DIP2C IL19 COPS9 MICAL3 SUMO2 TSPAN7 RASGRF1 KCNC4 ZYG11B ZMAT4 GRIA1 WNT7A ARHGEF26 KCNH8 LRRC4C CUL3 DCT RAB8A LMTK2 RPH3AL DNAH5 RIMS2 VGLL4 NCOR2 CNKSR2 NR5A2 TMEM200B NBAS ASTN1 SEMA3A COBLL1 ZKSCAN5 TOX CYP2C18 UBAP1 MYO3B CEBPZ GNB1 PSEN1 PRUNE2 GFER MGAM2 METTL15 TMED3 TRAK1 ATF6 GNG7 CHD6 COL5A1 STXBP6 RTN4R KDM5B KCNJ6 PIP4K2B DACH1 CENPP GMPS ESRRG TTC28 KCNH5 RNF135 FGFR2 CERKL SH2B1 HPSE2 SHC3 HIVEP3 FBXL7 AKT3 DNAAF6 PRPSAP1 CACNA1I PARD3B BMPR1B EVPLL ARHGAP24 PAX7 TNFRSF10A ACYP2 CADPS2 SNTG1 GSC SAMD4B IL17RE ENOX1 GRIK4 TMEM163 SPATA17 CLCN7 AEBP1 PRKACB CGREF1 TACR1 PLXNA4 PTPRCAP PLXNC1 GABRB2 PAPSS1 PTPN4 SH3GL2 SMC6 FRY BRINP1 ZNF132 RNF213 VPS13A CAMK1G CDK14 TECR PLCL1 GALNT7 MED12 VAX2 EQTN GALNT16 SPTLC2 PLCB4 EPHB1 WDR4 CFAP47 ELAPOR2 IL23R ANKFN1 FRMPD2 NR2C2 IQGAP2 MAG PAPSS2 PDE10A SCN1B AQP4 PSG3 TBX19 LARP4B PRMT3 PAWR POU1F1 SWAP70 GRM8 RALGPS2 TPRG1 PIGL NIBAN3 ASZ1 MROH1 PGM5 TOX2 ARID5B ARHGAP36 PPP2R2A EYA1 ITPR3 PTPRT C8orf48 TENM3 LAMA2 SIPA1L3 BRD4 BICC1 L3MBTL4 DHCR7 VPS29 CFAP52 DPYSL5 PCDH9 TMEM145 EXOC2 SLCO3A1 FSTL4 INPP4B NUP93 AHDC1 BRINP2 SHOX ZNF292 SLC6A4 KSR2 SHTN1 CNIH4 GDA OXR1 LRMDA CHD9 CCDC33 HOMER2 C10orf67 RCAN2 HGF SYCE2 CNTNAP2 CWC27 TMEM132E ENO4 PAIP2 TULP3 KCNIP1 HMGA2 FTCD SGIP1 KCTD8 CCDC91 ARHGEF38 MDGA2 PIAS2 SUSD4 ARHGAP11B KCNN3 CLASP2 LDB2 RETREG1 STEAP2 SEMA6D ABCG1 MAP2 OCA2 PPIP5K2 AGMO COL4A6 C14orf39 PFKP UHRF1 FAM107B DNAJB1 RBM47 PREX1 ESRRB RGS5 TMOD2 CES5A AP3B1 TMEM132C SYNE2 FMN1 OTOGL IL5RA PMEPA1 TIAM1 CTDSPL2 BTG4 MEI4 RGL1 CCDC175 MORC1 FSHR NSMCE2 MINDY3 DHRS7B ARHGAP10 CYP7B1 GALNT13 NRN1 KCTD3 SV2C CADPS AFG2A NBPF1 NUP210L BSPRY PLTP SIPA1L1 EPB41L5 EPHA5 LRGUK CD8B P4HA1 QTMAN SPIN3 MAN1B1 STAM2 PICALM MEP1B GALNTL6 TIPE3 BCKDHB ZBTB16 MSRB3 LSM6 SNTB1 CFAP299 TMEM181 DCAF6 CDH9 MTUS2 MYO1C CEMIP2 UACA PECAM1 HMCN1 SLIT1 TSC22D2 RGS7 BMP2 WDPCP PITPNC1 FAM13C COL22A1 ZNF99 STX1A FBLN1 SH3BGRL2 GTPBP10 RALGAPA2 AGTPBP1 RGPD4 TMBIM4 PPM1J SPICE1 PRKX NBPF8 SPATA18 SLC30A8 TBCB SHROOM3 RARB IGF2BP2 CATSPERB CHORDC1 DOCK2 CDH10 EHBP1 GNAI2 PSPC1 ZCCHC4 PDGFD FGF14 RSRC1 SBK3 GRSF1 NOL4 TMC1 FDX2 MUC20 SKA2 ADGRA3 POLR3E NAV3 DPH6 ORC6 DPP10 C2orf81 STXBP5L MAGI3 LRRC14 ALMS1 CCDC110 MCMDC2 DMXL1 EPB41 CFAP95 TTBK1 DIAPH2 ALK YES1 SDHA DNM3 GPCPD1 NR3C2 PARG UNC5C ADAMTS14 IKZF3 SETBP1 VPS13C SCLT1 ENOX2 UBE2R2 MVB12B TTL ADAMTSL3 BRSK2 PID1 ZNF367 CELA3A CALN1 CEP128 ADGRL3 TMEM186 ATG4C TMBIM6 OSTM1 OSGIN2 CELF4 SLC14A2 PDZD2 PHF20L1 PLPPR1 GGT1 DNAH8 IFIH1 CCDC50 ARID2 ISM2 MAP3K13
